Paper: PMC12115004
Source: Rummagene, which extracts columns of genes from supplementary tables. Genes are given as human symbols even where the study used another organism, and not in the table's order.

Column: pharmaceuticals-18-00623.nxml-Table_1-PK_Genes_Included
Genes (5): CYP2B6 CYP2C19 CYP3A4 CYP2D6 ABCB1
